Source: Rummagene, which extracts columns of genes from supplementary tables. Genes are given as human symbols even where the study used another organism, and not in the table's order.

Genes (8): CCL2, CCR5, EBI3, IFNG, IL10, IL12B, TLR4, TNF
Column: fimmu-09-02791.nxml--Gene
Caption: CCC were also defined as PRG or DTG in mouse knockout infection studies (Table **2**)  PRG and DTG gene polymorphisms associated with CCC, severe CCC, or deathTLR PATHWAYTLR4TNF/TNFRTNFATh1/IFNγIL12BIFNGCHEMOKINESCCL2CCR5IFNγ-INHIBITING GENESIL10EBI3

Paper: PMC6286977
